Paper: PMC9243448
Source: Rummagene, which extracts columns of genes from supplementary tables. Genes are given as human symbols even where the study used another organism, and not in the table's order.

Column: Table_3.docx-0-Gene
Caption: linked to some or most drugs in the tumor therapeutic response Portal database ( **Table S3**)  Results of drug correlation analysis  Click here for additional data file
Genes (7): CASP4 GSDMC IL18 NLRP1 PLCG1 TIRAP TNF
